Paper: PMC9839361
Source: Rummagene, which extracts columns of genes from supplementary tables. Genes are given as human symbols even where the study used another organism, and not in the table's order.

Column: mmc2.xlsx-Sheet1-Unnamed_6
Caption: HIV-1 infection,20,21 and can confer a state of deep latency8,22,23 (Figures 2A and S3; **Tables S1**)  Table S1. Integration sites of all intact and defective proviruses in all study participants, related to Figure 2
Genes (186): ABHD11, ABTB3, ACACA, ACOX1, ADARB1, ADCY9, ADORA1, AGAP2, AGPAT3, AGTPBP1, AMMECR1, ANGPTL6, ANKMY1, ANKRD11, ARAP2, ARHGAP39, ARHGEF6, ARID1A, ARID2, ARIH2, ARK2N, ATAD2, ATP2B4, ATP8B1, ATP8B2, ATRX, BABAM2, BRIP1, CAB39, CARD11, CCDC200, CCT8, CD2AP, CDH12, CDK7, CEP152, CHMP4B, CLC, CMC2, COX5A, CRACR2A, CYRIB, CYSLTR1, DCAF12, DDX17, DENND1B, DGKA, DNAJB14, DNAJC5, ELL, ELMO1, EMC2, EPB41, ERLIN1, ETNK1, FAM117B, FAM184A, FANCA, FCGRT, FKBP5, FNBP1, FUS, GALNT2, GBF1, GCH1, GPR174, GRB2, HEATR5A, HIKESHI, HNRNPC, HYAL1, IFNLR1, IKZF4, INO80, ITGAL, JAML, KANSL1, KDM2A, KDM6A, KHDRBS1, KIAA0319L, KLHL32, LEF1, LNPEP, MAML2, MAP3K14, MAP4, MAP4K1, MCTP2, METTL16, MFSD11, MFSD6, MIB1, MPHOSPH9, MPP1, MTA2, MUC21, MYO1D, NBPF9, NCOA4, NFKB2, NLRC5, NR3C2, NSD1, OAS2, PAK2, PANK2, PARN, PATL2, PHF21A, PHIP, POLR2A, PPP1R10, PRDM15, PRORP, PRPF3, RAB7A, RAD51B, RAP1A, RBM14-RBM4, RCN2, RCOR3, RERE, RNF216, RPAP3, RSBN1, RUNX2, SARNP, SELENOO, SENP7, SESN1, SF3B3, SHBG, SLAMF6, SLC25A44, SLC38A10, SLC3A2, SLC6A16, SMG1, SMG6, SMURF2, SNTB1, SOS1, SRRM2, STIM2, STIP1, STK11, STK17A, STK24, TAF1, TCF3, TICAM1, TMEM219, TNPO3, TNRC6C, TRAFD1, TRAPPC10, TRERF1, TSPEAR, TTC3, TVP23C, UBXN7, UIMC1, USP33, USP34, VAV1, VMP1, VPS53, WDR44, XPNPEP2, ZCCHC7, ZFAND3, ZMYM4, ZNF141, ZNF180, ZNF251, ZNF254, ZNF26, ZNF276, ZNF283, ZNF322, ZNF480, ZNF611, ZNF615, ZNF652, ZNF750
